Paper: PMC11464119 (part 1 of 3)
Gene lists read by software from the paper's tables and supplementary files (Rummagene). Names were converted to human gene symbols, whatever the organism studied; row order is not kept.

Column: ACEL-23-e14264-s001.xlsx-Table_S2-Table_S2_adDEGs_from_the_endothelial_cells_of_female_AD_prefrontal_cortex
Genes (319): ABCG2, ABL2, ACER2, ACIN1, ACVRL1, AFF3, AKAP11, AKAP12, ANKAR, ARAP2, ARHGAP21, ARHGAP29, ARHGEF28, ARHGEF37, ARL4A, ARLN, ASRGL1, ATG12, ATG4C, ATM, ATP10A, ATP7B, ATP8A1, ATP9A, ATRN, ATXN1, B4GALT5, BACH1, BACH2, BOC, BRD7, BTBD8, BTG1, CA4, CALD1, CALR, CARS2, CASD1, CCDC146, CCDC85B, CCDC93, CCK, CCN1, CCND3, CCNL1, CCNY, CCT8, CDKN1A, CEBPD, CFL1, CGNL1, CHD6, CHFR, CHIC2, CIT, CLDN5, COL4A1, COL4A2, CPNE8, CSGALNACT1, CTBP2, CYSTM1, DCTN2, DCUN1D4, DGLUCY, DNAJC2, DNM1L, DPP10, DYNLRB1, EEPD1, EGFL7, EHBP1L1, EML1, ERG, ESYT2, ETV6, EXT1, FAM110D, FAM120B, FAXDC2, FBXO21, FKBP5, FLOT1, FOXN3, FXYD5, GAPDH, GBP4, GCC2, GDI2, GGT5, GIMAP4, GIMAP7, GLCCI1, GNAI2, GPCPD1, GPR146, GPR85, GRIN1, H2AJ, HERC2, HLA-B, HLA-C, HMGN1, HNRNPA1, HNRNPDL, HPS3, HSPA1A, HYAL2, IFI16, IFITM2, IFITM3, IGFBP3, IL13RA1, IL6R, IMMP2L, IQCJ-SCHIP1, ITGA1, ITGA2, KANSL1L, KAT2B, KAT6A, KCTD8, KHDRBS2, KIAA1217, KIF13A, LAMA4, LARP1B, LEPR, LITAF, LMBR1, LMCD1, LNPK, MAGI2, MAML2, MAPK14, MAPRE2, MBD5, MCF2L, MGAT1, MICAL3, MID1, MIDN, MMS19, MOB3B, MRTFB, MSL2, MT-CYB, MT-ND1, MT-ND3, MT1E, MT1F, MT1M, MT1X, MT2A, MYH9, MYO15B, NALF1, NAMPT, NAV1, NCALD, NCK2, NDFIP2, NDRG1, NECTIN2, NEDD4, NEDD4L, NFKBIA, NFKBIZ, NPAS2, NPC1, NR3C1, NR4A1, NRGN, NSMCE1, NSRP1, NVL, OSMR, PAPSS1, PAQR5, PARD3B, PAXBP1, PBX3, PCDH9, PDGFB, PDHX, PDIA6, PDLIM1, PELI2, PERP, PHF20, PHLPP1, PIK3C2A, PIK3CA, PLAUR, PLCB1, PLPPR4, PLSCR1, PLSCR4, PMAIP1, PPIB, PPM1B, PPP2CB, PREPL, PREX1, PRKD2, PSMG2, PTK2, PTPRA, PUS10, PXK, RAB1B, RAB27A, RAMP3, RASA1, RBM3, RBMS1, RELL1, RERG, RFX3, RGS6, RIN2, RIOK3, RNF19B, RNF220, ROBO4, RORA, RPL34, RPS28, RPS3, RUFY2, SDCBP, SEC24B, SEC62, SERPINB9, SERPINH1, SERTAD1, SFSWAP, SGMS1, SH3RF1, SIPA1L3, SLC22A5, SLC26A3, SLC2A3, SLC30A1, SLC38A2, SLC38A6, SLC44A2, SLC52A3, SLC9D1, SLCO1A2, SLCO4A1, SLTM, SMIM3, SNTG2, SOCS3, SORBS2, SPATS2L, SPIDR, SPNS2, SSBP2, ST6GAL1, ST6GALNAC3, ST8SIA6, STARD3, STARD8, STK24, STX7, STX8, SYNE2, SYNGR2, TAB2, TANC1, TAOK2, TAPBP, TASOR, TBC1D22B, TBPL1, TFDP2, TGM2, THSD4, THUMPD2, TM9SF4, TMEM132C, TMEM184B, TMEM44, TNFRSF1A, TNRC18, TNRC6B, TNS1, TOP2B, TPM3, TRIM44, TRIP10, TRPC1, TSC22D1, TUBA1A, TUBB4B, TUBB6, UBE2D3, UBE2J1, UBE2K, UBE2Z, USP53, UTRN, VAMP5, VGLL4, VWA8, WDR33, WWP1, XPO1, YBX3, ZBTB16, ZC3H14, ZFAND1, ZFPM2, ZNF266, ZNF407, ZNF532, ZNF608

Column: ACEL-23-e14264-s001.xlsx-Table_S3-Table_S3_adDEGs_from_the_endothelial_cells_of_male_AD_prefrontal_cortex
Genes (575): A2M, AATF, ABCA3, ABCB1, ABCD4, ABCG2, ABI1, ABLIM1, ACER2, ACSL5, ACTN1, ADAM10, ADAM17, ADAMTS6, ADAMTS9, ADGRG1, ADGRL3, ADM, AFAP1L2, AGAP3, AHSA1, AKAP12, ANAPC10, ANGPT2, ANKRD29, ANKRD37, ANKRD44, ANO2, ANO6, AOPEP, APBB2, APOLD1, ARB2A, ARF6, ARFGEF3, ARHGAP18, ARHGEF3, ARID5A, ARMC9, ASAP2, ASCC1, ATF7IP, ATG10, ATP11A, ATP1B1, ATP5F1E, ATP7B, ATP9A, ATP9B, ATXN1, ATXN2, BACE2, BCAS3, BCR, BHLHE40, BMAL2, BMP2K, BNIP3L, BRD4, BSG, CA4, CADM2, CANX, CAPS2, CARHSP1, CAV1, CCDC149, CCDC68, CCDC7, CCK, CCN2, CCND3, CCNH, CCNL1, CCNY, CD99, CDC42EP2, CDC42SE1, CDK2AP2, CDKAL1, CDKN1A, CEBPD, CHD1L, CHN1, CHORDC1, CHSY1, CIRSR, CKB, CLASP2, CLDN5, CLIC1, CLIC5, CLIP2, CLPTM1, CLU, CMSS1, CNOT2, CNTN1, COBLL1, COG6, COMMD10, CP, CPEB2, CPQ, CPSF7, CREBZF, CREM, CSGALNACT2, CSNK1A1, CSNK1E, CSRNP1, CTIF, CTNNA2, CTNNB1, CTNND2, CYSTM1, DACH1, DCAF7, DDHD1, DDHD2, DDIT4, DDX21, DDX60L, DENND2C, DEPP1, DGKE, DGKI, DHFR, DLC1, DLL4, DNAJC21, DNAJC8, DNM3, DOCK6, DPH6, DPP10, DPYD, DSTN, DUSP1, DYNC1H1, DYNC2I1, ECE1, EEF1D, EFNA1, EGFL7, EIF2S2, ELAPOR2, ELL2, ELMO1, EML1, EMP2, ENAH, ENOSF1, ERO1A, ESYT2, ETNK1, ETS2, FAM107A, FAM13A, FAM222B, FAM3C, FAXDC2, FBXO34, FDPS, FGD6, FKBP4, FKBP5, FLNA, FLVCR2, FLYWCH1, FNBP4, FOSL2, FOXN2, FOXP1, FOXQ1, FRA10AC1, FRMD4A, FRMD4B, FRMD8, FRYL, FURIN, GAB2, GALNT17, GALNT18, GARRE1, GBA2, GBP4, GGT5, GJA1, GLCCI1, GLCE, GLYR1, GNG12, GPALPP1, GPBP1, GPCPD1, GRIN1, GRN, GSE1, GSN, GTF2I, HEG1, HELB, HELZ2, HES1, HGSNAT, HIC1, HIF1A, HILPDA, HIP1, HK1, HLA-A, HLA-E, HLCS, HLF, HNRNPF, HNRNPH3, HSP90AA1, HSP90B1, HSPA1A, HSPA8, HSPH1, ID1, IFI44, IFI44L, IFITM2, IFNGR1, IKBIP, IL15RA, IL1RAPL1, IL4R, INO80D, INPP5D, INSR, IQSEC1, IRAK3, IRAK4, IRF2, ITPKC, ITPRIP, JAK2, JAM2, JTB, JUNB, KANK1, KIAA1217, KIAA1328, KIAA1549, KIF13B, KIF1B, KLC1, KLF12, KLHDC10, KPNA4, LAMA3, LAMA4, LAMA5, LCLAT1, LDB2, LDHA, LGALS1, LIFR, LIMK2, LINGO1, LMCD1, LMO2, LNX2, LRMDA, LRP4, LRRC32, LRRFIP1, LRRK2, LUZP1, LY6E, LYPLAL1, LYST, MACROD2, MAFF, MAGI1, MAGI2, MAP1B, MAP2K1, MAP2K5, MAPK8IP3, MARF1, MBOAT2, MCF2L, MCPH1, MDN1, METTL15, MFAP3, MFF, MFHAS1, MGAT1, MGLL, MICU1, MID1, MLKL, MON2, MRPS9, MSX1, MT-CO2, MT-CYB, MT-ND1, MT-ND2, MT-ND3, MT-ND5, MT1E, MT1F, MT1M, MT1X, MT2A, MXD4, MYCBP2, MYO10, MYO1E, NAALADL2, NADSYN1, NALF1, NCALD, NDRG1, NET1, NFATC2IP, NFE2L1, NFIA, NFKBIA, NLGN1, NLRP1, NME3, NOTCH1, NPAS2, NPIPB13, NPIPB5, NPM1, NR2C2, NR3C1, NRXN3, NUCLEOLIN, NUDC, OCIAD1, ODF2L, OTUD7B, PAFAH1B1, PALD1, PALMD, PANK2, PAQR5, PARD3B, PARP12, PARP14, PARVB, PCDH9, PCF11, PCSK1N, PDE10A, PDK1, PDK4, PDPK1, PECAM1, PER1, PGM5, PHF10, PHF2, PHF3, PIAS2, PIK3C2A, PITPNC1, PITPNM2, PKD2, PKIG, PLAUR, PLEKHA5, PLEKHG1, PLIN2, PLOD2, PLPPR4, PLSCR1, PLXND1, PMAIP1, PMS1, POFUT4, POLG, PON2, PPA2, PRDX6, PRKCA, PRKN, PROM1, PRP4K, PRPF38B, PRTG, PSD3, PSIP1, PSMC6, PTPRG, PTTG1IP, PXN, QTMAN, R3HDM1, RAB18, RALB, RAMP2, RAPGEF2, RAPGEF5, RASAL2, RASGEF1B, RASGRF2, RBBP4, RBFOX1, RBKS, RBM17, RBM39, REEP3, REEP5, RELL1, RHOBTB1, RIMKLB, RIMS2, RIPOR2, RNASE1, RNF111, RNF169, RNF19B, RNF24, RORA, RPS6KA5, RPS6KC1, RPS7, RUFY3, RUNDC3B, RUNX1T1, RUSC2, RUVBL1, RYR2, RYR3, S100A16, S1PR1, SAMD12, SASH1, SCAMP2, SCARB1, SCMH1, SCML1, SDCBP, SEC14L1, SEC22C, SEC23A, SELENOW, SEMA3F, SEMA6B, SERBP1, SERINC5, SERPINH1, SGMS1, SGPP2, SH2D3C, SHANK3, SHROOM4, SIK3, SLC12A2, SLC16A6, SLC22A5, SLC25A12, SLC26A3, SLC27A6, SLC2A3, SLC38A2, SLC39A10, SLC4A7, SLC5A6, SLC6A6, SLC7A5, SLCO1A2, SLCO2A1, SLCO4A1, SLFN12L, SMARCAD1, SMARCC2, SMIM3, SNRPB, SNW1, SNX25, SOCS3, SORT1, SOS1, SOX5, SPAG16, SPAG9, SPARC, SPOCK3, SPTAN1, SRARP, SRGAP2, SRGAP2B, SRGAP2C, SRGN, SRSF4, ST3GAL6, ST6GALNAC3, STARD4, STARD8, STAT3, STAT5B, STAU2, STEAP1B, STX8, STXBP6, SUMF1, SUSD6, SYCP2, SYNE1, SYTL4, TAF11, TAGLN2, TAMALIN, TBC1D32, TBC1D4, TBC1D8, TCAF2, TCF4, TCP11L2, TEK, TFB1M, TFCP2, TFRC, TGM2, THSD4, TIMP3, TLE5, TMED4, TMEM184B, TMTC1, TMTC2, TNFRSF10A, TNFRSF10D, TNFSF10, TNRC6A, TNS1, TRAF3IP2, TRIO, TSC22D1, TSPAN14, TSPAN5, TTBK2, TUBA1B, TUBB6, UHRF2, UPP1, USP25, USP34, USP37, USP48, USP54, VASP, VEZT, VGLL4, VPS53, VWA8, WBP4, WDR13, WIPF2, WSB1, WWOX, YBX3, ZCCHC2, ZDHHC14, ZFHX3, ZFPM2, ZMAT1, ZNF326, ZNF385B, ZNF532, ZNF721, ZNRF1, ZNRF3

Column: ACEL-23-e14264-s001.xlsx-Table_S4-Table_S4_Sex-concordant_adDEGs_and_sex-specific_adDEGs
Genes (41): CCNL1, CDKN1A, CEBPD, CLDN5, CYSTM1, EGFL7, FKBP5, GGT5, GRIN1, HSPA1A, IFITM2, MGAT1, MID1, MT-CYB, MT-ND1, MT-ND3, MT1E, MT1F, MT1M, MT1X, MT2A, NFKBIA, NPAS2, PLAUR, PLSCR1, RELL1, RNF19B, SDCBP, SERPINH1, SLC26A3, SLC2A3, SLC38A2, SLCO4A1, SMIM3, SOCS3, ST6GALNAC3, STARD8, TGM2, TSC22D1, TUBB6, YBX3

Column: ACEL-23-e14264-s001.xlsx-Table_S4-Unnamed_1
Genes (33): ABCG2, ATP9A, ATXN1, CA4, CCK, CCND3, DPP10, EML1, ESYT2, FAXDC2, GBP4, GLCCI1, GPCPD1, KIAA1217, LAMA4, LMCD1, MAGI2, NALF1, NCALD, NR3C1, PAQR5, PARD3B, PCDH9, PLPPR4, RORA, SGMS1, SLC22A5, SLCO1A2, STX8, THSD4, VWA8, ZFPM2, ZNF532

Column: ACEL-23-e14264-s001.xlsx-Table_S4-Unnamed_2
Genes (131): ABL2, ACIN1, ACVRL1, AFF3, ANKAR, ARAP2, ARHGAP21, ARHGAP29, ARL4A, ARLN, ASRGL1, ATG12, B4GALT5, BACH1, BTG1, CALR, CARS2, CCDC146, CCDC85B, CCT8, CFL1, CHFR, CHIC2, CPNE8, DCTN2, DCUN1D4, DNAJC2, DNM1L, DYNLRB1, EHBP1L1, ERG, ETV6, FAM110D, FLOT1, FXYD5, GAPDH, GDI2, GIMAP4, GIMAP7, GNAI2, GPR146, H2AJ, HERC2, HLA-B, HLA-C, HNRNPA1, HNRNPDL, HPS3, HYAL2, IFI16, IFITM3, IGFBP3, IL6R, ITGA1, ITGA2, KAT2B, KAT6A, KCTD8, LITAF, MIDN, MRTFB, MSL2, NAMPT, NAV1, NECTIN2, NEDD4, NFKBIZ, NPC1, NSMCE1, NSRP1, NVL, OSMR, PAPSS1, PAXBP1, PBX3, PDHX, PDIA6, PDLIM1, PERP, PLSCR4, PPIB, PPM1B, PRKD2, PSMG2, PXK, RAB1B, RAB27A, RAMP3, RBMS1, RFX3, RIOK3, ROBO4, RPL34, RPS28, RPS3, SEC24B, SEC62, SERTAD1, SIPA1L3, SLC30A1, SLC44A2, SLC52A3, SLTM, SNTG2, SORBS2, SPIDR, SPNS2, STARD3, SYNE2, SYNGR2, TAB2, TANC1, TAOK2, TAPBP, TBC1D22B, TM9SF4, TNFRSF1A, TPM3, TRIM44, TRIP10, TUBB4B, UBE2D3, UBE2J1, UBE2Z, VAMP5, WDR33, WWP1, ZC3H14, ZNF266, ZNF407, ZNF608

Column: ACEL-23-e14264-s001.xlsx-Table_S4-Unnamed_3
Genes (103): AKAP11, ARHGEF28, ARHGEF37, ATG4C, ATM, ATP10A, ATP8A1, ATRN, BACH2, BOC, BRD7, BTBD8, CALD1, CASD1, CCDC93, CCN1, CGNL1, CHD6, CIT, COL4A1, COL4A2, CSGALNACT1, CTBP2, DGLUCY, EEPD1, EXT1, FAM120B, FBXO21, FOXN3, GCC2, GPR85, HMGN1, IL13RA1, IMMP2L, IQCJ-SCHIP1, KANSL1L, KHDRBS2, KIF13A, LARP1B, LEPR, LMBR1, LNPK, MAML2, MAPK14, MAPRE2, MBD5, MICAL3, MMS19, MOB3B, MYH9, MYO15B, NCK2, NDFIP2, NEDD4L, NR4A1, NRGN, PDGFB, PELI2, PHF20, PHLPP1, PIK3CA, PLCB1, PPP2CB, PREPL, PREX1, PTK2, PTPRA, PUS10, RASA1, RBM3, RERG, RGS6, RIN2, RNF220, RUFY2, SERPINB9, SFSWAP, SH3RF1, SLC38A6, SLC9D1, SPATS2L, SSBP2, ST6GAL1, ST8SIA6, STK24, STX7, TASOR, TBPL1, TFDP2, THUMPD2, TMEM132C, TMEM44, TNRC18, TNRC6B, TOP2B, TRPC1, TUBA1A, UBE2K, USP53, UTRN, XPO1, ZBTB16, ZFAND1

Column: ACEL-23-e14264-s001.xlsx-Table_S4-Unnamed_4
Genes (248): ABCA3, ABCD4, ACSL5, ACTN1, ADAMTS9, ADGRG1, ADM, AGAP3, AHSA1, ANGPT2, ANKRD37, ANO2, ANO6, APOLD1, ARF6, ARID5A, ASCC1, ATP11A, BACE2, BCR, BHLHE40, BNIP3L, BRD4, BSG, CANX, CARHSP1, CAV1, CCDC149, CCN2, CCNH, CD99, CDC42EP2, CDC42SE1, CDK2AP2, CHD1L, CHORDC1, CHSY1, CLIC1, CLIP2, CLPTM1, CNOT2, CP, CPSF7, CREM, CSGALNACT2, CSNK1A1, CSNK1E, CSRNP1, CTIF, DCAF7, DDIT4, DDX21, DEPP1, DHFR, DLL4, DNAJC21, DNAJC8, DOCK6, DUSP1, DYNC2I1, ECE1, EEF1D, EFNA1, EIF2S2, ELL2, EMP2, ERO1A, ETS2, FAM107A, FAM13A, FAM222B, FAM3C, FDPS, FKBP4, FOSL2, FRMD8, FURIN, GALNT18, GBA2, GJA1, GLYR1, GNG12, GRN, HELB, HELZ2, HES1, HIC1, HIF1A, HILPDA, HK1, HLA-E, HNRNPF, HNRNPH3, HSP90AA1, HSPA8, HSPH1, IKBIP, IL15RA, IL4R, INO80D, INPP5D, INSR, IQSEC1, IRAK3, IRF2, ITPKC, ITPRIP, JTB, JUNB, KIAA1549, KPNA4, LAMA5, LDHA, LGALS1, LIMK2, LINGO1, LRRC32, LRRFIP1, MAFF, MAGI1, MAP2K1, MAPK8IP3, MARCHF3, MCPH1, MFAP3, MGLL, MLKL, MSX1, MT-CO2, MT-ND2, MT-ND5, MXD4, MYO1E, NADSYN1, NFATC2IP, NFE2L1, NOTCH1, NPIPB13, NPIPB5, NPM1, NR2C2, NUCLEOLIN, NUDC, OTUD7B, PALD1, PARVB, PCF11, PDE10A, PDK1, PDK4, PECAM1, PER1, PHF10, PHF2, PHF3, PIAS2, PITPNC1, PITPNM2, PKIG, PLEKHG1, PLIN2, PLOD2, POFUT4, POLG, PON2, PRDX6, PRKCA, PRP4K, PRPF38B, PSMC6, PTTG1IP, PXN, RAB18, RALB, RAPGEF5, RASGEF1B, RBBP4, RBKS, RBM17, RBM39, REEP3, REEP5, RIMKLB, RNF169, RNF24, RPS6KA5, RUVBL1, S100A16, S1PR1, SASH1, SCAMP2, SCARB1, SEC14L1, SEC22C, SELENOW, SEMA3F, SEMA6B, SERBP1, SERINC5, SGPP2, SH2D3C, SHANK3, SIK3, SLC16A6, SLC27A6, SLC4A7, SLC5A6, SLC7A5, SNRPB, SNW1, SNX25, SORT1, SPARC, SRARP, SRGN, SRSF4, STARD4, STAT3, STAT5B, STAU2, STEAP1B, SUSD6, SYTL4, TAGLN2, TBC1D8, TCAF2, TCF4, TCP11L2, TFRC, TLE5, TMED4, TMTC1, TMTC2, TNFRSF10A, TNFRSF10D, TRAF3IP2, TRIO, TSPAN14, TTBK2, TUBA1B, UHRF2, UPP1, USP34, USP37, VASP, WDR13, WIPF2, ZDHHC14

Column: ACEL-23-e14264-s001.xlsx-Table_S4-Unnamed_5
Genes (243): A2M, AATF, ABCB1, ABI1, ABLIM1, ADAM10, ADAM17, ADAMTS6, ADGRL3, AFAP1L2, ANAPC10, ANKRD29, ANKRD44, AOPEP, APBB2, ARB2A, ARFGEF3, ARHGAP18, ARHGEF3, ARMC9, ASAP2, ATF7IP, ATG10, ATP1B1, ATP5F1E, ATP9B, ATXN2, BCAS3, BMAL2, BMP2K, CADM2, CAPS2, CCDC68, CCDC7, CDKAL1, CHN1, CIRSR, CKB, CLASP2, CLIC5, CLU, CMSS1, CNTN1, COBLL1, COG6, COMMD10, CPEB2, CPQ, CREBZF, CTNNA2, CTNNB1, CTNND2, DACH1, DDHD1, DDHD2, DDX60L, DENND2C, DGKE, DGKI, DLC1, DNM3, DPH6, DPYD, DSTN, DYNC1H1, ELAPOR2, ELMO1, ENAH, ENOSF1, ETNK1, FBXO34, FGD6, FLNA, FLVCR2, FLYWCH1, FNBP4, FOXN2, FOXP1, FOXQ1, FRA10AC1, FRMD4A, FRMD4B, FRYL, GAB2, GALNT17, GARRE1, GLCE, GPALPP1, GPBP1, GSE1, GSN, GTF2I, HEG1, HGSNAT, HIP1, HLA-A, HLCS, HLF, HSP90B1, ID1, IFI44, IFI44L, IFNGR1, IL1RAPL1, IRAK4, JAK2, JAM2, KANK1, KIAA1328, KIF13B, KIF1B, KLC1, KLF12, KLHDC10, LAMA3, LCLAT1, LDB2, LIFR, LMO2, LNX2, LRMDA, LRP4, LRRK2, LUZP1, LY6E, LYPLAL1, LYST, MACROD2, MAP1B, MAP2K5, MARF1, MBOAT2, MDN1, METTL15, MFF, MFHAS1, MICU1, MON2, MRPS9, MYCBP2, MYO10, NAALADL2, NET1, NFIA, NLGN1, NLRP1, NME3, NRXN3, OCIAD1, ODF2L, PAFAH1B1, PALMD, PANK2, PARP12, PARP14, PCSK1N, PDPK1, PGM5, PKD2, PLEKHA5, PLXND1, PMS1, PPA2, PRKN, PROM1, PRTG, PSD3, PSIP1, PTPRG, QTMAN, R3HDM1, RAMP2, RAPGEF2, RASAL2, RASGRF2, RBFOX1, RHOBTB1, RIMS2, RIPOR2, RNASE1, RNF111, RPS6KC1, RPS7, RUFY3, RUNDC3B, RUNX1T1, RUSC2, RYR2, RYR3, SAMD12, SCMH1, SCML1, SEC23A, SHROOM4, SLC12A2, SLC25A12, SLC39A10, SLC6A6, SLCO2A1, SLFN12L, SMARCAD1, SMARCC2, SOS1, SOX5, SPAG16, SPAG9, SPOCK3, SPTAN1, SRGAP2, SRGAP2B, SRGAP2C, ST3GAL6, STXBP6, SUMF1, SYCP2, SYNE1, TAF11, TAMALIN, TBC1D32, TBC1D4, TEK, TFB1M, TFCP2, TIMP3, TNFSF10, TNRC6A, TSPAN5, USP25, USP48, USP54, VEZT, VPS53, WBP4, WSB1, WWOX, ZCCHC2, ZFHX3, ZMAT1, ZNF326, ZNF385B, ZNF721, ZNRF1, ZNRF3

Column: ACEL-23-e14264-s001.xlsx-Table_S7-Table_S7_Male_and_female_positive_and_negative_VageGenes
Genes (1919): AADACL4, ABCA2, ABCA7, ABCB5, ABCB6, ABCB8, ABCB9, ABHD14A, ACAD11, ACAN, ACAP1, ACCS, ACOT11, ACOX2, ACSM5, ACVR1C, ADAM11, ADAM23, ADAM28, ADAM32, ADAM8, ADAMTS13, ADAMTS7, ADAMTSL2, ADCY1, ADCY2, ADCY6, ADCYAP1, ADGRB3, ADGRE3, ADGRG5, ADGRG7, ADH1B, ADH1C, ADM, ADORA1, ADSS1, ADTRP, AGAP2, AGAP4, AGAP5, AGAP6, AGBL2, AGBL3, AGRP, AHNAK2, AK1, AK5, AKAP17A, AKR7A2, AKR7A3, ALB, ALDH5A1, ALG10B, ALPK2, ALS2CL, ALX4, AMDHD2, AMPD2, AMPD3, AMT, AMY2B, ANGPT4, ANGPTL4, ANK3, ANKK1, ANKRD1, ANKRD13D, ANKRD23, ANKRD36, ANKRD36B, ANKRD36C, ANKRD44, ANKS3, ANKS4B, ANO9, ANXA2R, APOBEC3H, APOBR, APOC1, APOE, AQP11, ARAP1, ARAP2, ARFGAP1, ARG1, ARGLU1, ARHGAP18, ARHGAP22, ARHGAP30, ARHGAP33, ARHGAP44, ARHGAP45, ARHGAP9, ARHGDIB, ARHGEF17, ARHGEF28, ARHGEF6, ARL4C, ARL5B, ARMCX4, ARMH1, ARPP21, ARRDC1, ARRDC4, ARSA, ARSL, ARVCF, AS3MT, ASIC3, ASMT, ASPDH, ASPNAT, ASPRV1, ASTN2, ASXL3, ATAD5, ATAT1, ATCAY, ATG16L2, ATG4B, ATM, ATP10B, ATP1B1, ATP2A1, ATP2B3, ATRNL1, ATXN3, AZIN2, AZU1, B3GALNT1, B3GALT1, B3GLCT, B3GNT9, BAHCC1, BAIAP2L2, BAIAP3, BATF3, BAX, BBC3, BCL3, BCO1, BCO2, BEAN1, BEND4, BEST1, BEX2, BHLHE22, BIN2, BIRC3, BIRC7, BLK, BMPER, BMPR1B, BPIFB4, BRF1, BRINP1, BRME1, BTBD19, BTBD2, BTN3A1, C11orf21, C11orf65, C11orf71, C12orf60, C12orf71, C16orf89, C17orf107, C17orf114, C17orf67, C1QA, C1QTNF5, C1QTNF6, C1QTNF8, C1S, C1orf159, C1orf198, C2, C20orf203, C20orf204, C21orf58, C2orf92, C4BPB, C4orf50, C5AR1, C5orf46, C6, C6orf58, C7, C8orf34, CA14, CA5A, CA5B, CA9, CABCOCO1, CABYR, CACNB4, CADPS, CADPS2, CALML6, CAMK1D, CAMK2A, CAPN3, CAPN5, CAPS, CARD11, CARD14, CARD9, CARF, CARMIL2, CASS4, CATSPER2, CATSPERE, CATSPERT, CBLN3, CCDC125, CCDC14, CCDC148, CCDC152, CCDC154, CCDC170, CCDC178, CCDC180, CCDC188, CCDC191, CCDC200, CCDC24, CCDC3, CCDC34, CCDC40, CCDC57, CCDC68, CCDC78, CCDC85C, CCDC88B, CCER2, CCHCR1, CCL19, CCL28, CCL3, CCL3L1, CCL4, CCL4L2, CCL5, CCN1, CCN2, CCN3, CCN5, CCNI2, CCNL2, CCNO, CCR4, CCR6, CCR7, CCS, CD109, CD2, CD226, CD247, CD28, CD33, CD37, CD3E, CD4, CD40LG, CD46, CD48, CD5, CD52, CD6, CD69, CD7, CD72, CD74, CD79A, CD80, CD81, CD83, CD84, CD96, CD99, CDCA7L, CDH10, CDH11, CDH15, CDH18, CDH2, CDH24, CDH26, CDH3, CDHR4, CDHR5, CDK3, CDK5RAP3, CDKN2A, CDRT4, CEACAM8, CELF4, CELF6, CENATAC, CEND1, CENPT, CEP131, CEP290, CEP43, CEP44, CERCAM, CERKL, CES2, CES3, CETP, CFAP300, CFAP36, CFAP410, CFAP44, CFAP45, CFAP53, CFAP54, CFAP70, CFAP96, CFH, CFHR3, CFTR, CHAD, CHADL, CHD9NB, CHGB, CHKB, CHN2, CHPF, CHRM5, CHRND, CHRNE, CHTF18, CIAO3, CIBAR1, CIBAR2, CIITA, CILP2, CIROZ, CKM, CLASP2, CLCN2, CLCNKA, CLCNKB, CLDN1, CLDN18, CLDN2, CLDN20, CLEC17A, CLEC18C, CLEC2D, CLEC4A, CLEC5A, CLEC7A, CLSTN3, CMKLR1, CMPK2, CMTM1, CMTM2, CMTM5, CMTR1, CMYA5, CNDP1, CNIH2, CNIH3, CNPY3, CNTN3, CNTNAP2, COA1, COL10A1, COL11A1, COL11A2, COL12A1, COL16A1, COL21A1, COL24A1, COL4A5, COL5A1, COL6A1, COL6A5, COL8A2, COLEC11, COLQ, COMP, COPZ2, COQ4, COQ8B, CORO1A, CORO7, COX6A2, COXFA4L2, CP, CPA3, CPA6, CPAMD8, CPEB1, CPNE7, CPSF1, CPSF6, CPT1B, CPXM1, CRB2, CREB3L1, CRIP1, CRIP2, CRISPLD1, CRMP1, CROCC, CRYBB2, CRYBB3, CRYBG1, CRYGS, CSAD, CSF1R, CSF2RB, CSF3, CSF3R, CSN1S1, CSRNP3, CSRP3, CST7, CSTF3, CTHRC1, CTNND2, CTRL, CTSD, CTSG, CTSW, CTSZ, CTTN, CTTNBP2, CUBN, CUL7, CUL9, CXADR, CXCL1, CXCL10, CXCL16, CXCL2, CXCR4, CXCR6, CXXC4, CYB561A3, CYB5D2, CYB5R5, CYBA, CYP19A1, CYP21A2, CYP26B1, CYP2D6, CYP2E1, CYP2S1, CYP46A1, CYP4V2, CYP4X1, CYP4Z1, CYTH3, CYTH4, CYTL1, D2HGDH, DACH2, DACT1, DAPK2, DCAF12L1, DCAF12L2, DCAF4L1, DCBLD1, DCC, DCDC2B, DCST2, DCT, DDB2, DDIT4, DDIT4L, DDO, DDX47, DEAF1, DEF6, DEFA3, DENND1B, DENND1C, DENND4B, DENND6B, DEPTOR, DERL3, DHX35, DHX58, DIO3, DIP2A, DIRAS1, DKK3, DLEC1, DLEU7, DLGAP3, DLX2, DLX3, DLX4, DLX6, DMAP1, DMGDH, DMKN, DNAH1, DNAH10, DNAH11, DNAH12, DNAI1, DNAI3, DNAI4, DNAJC10, DNASE1, DNASE1L3, DNHD1, DOC2A, DOCK2, DOCK3, DOK5, DONSON, DPEP1, DPH7, DPYS, DPYSL4, DRC11L, DRC3, DRC5, DRD1, DRD4, DSC1, DTNB, DTX1, DUS1L, DUSP4, DYNC1I1, DYNC2LI1, DZIP1L, EBI3, ECRG4, EDA2R, EDN2, EFCAB6, EFCAB8, EFEMP2, EFHC1, EGF, EGLN3, EGR1, EGR2, EGR3, EHD3, ELAPOR1, ELAVL4, ELF3, EMB, EME2, EML3, ENDOU, ENDOV, ENGASE, ENO2, ENO3, ENO4, ENTPD3, ENTPD6, EPHA1, EPHA2, EPHA3, EPHA5, EPHA6, EPHA7, EPHA8, EPHX1, EPM2AIP1, EPO, EPOR, EPS8L2, ERAS, ERICH3, ERLEC1, ERMARD, ERP27, ESM1, ESRRB, ETV1, ETV4, ETV5, ETV7, EXD3, EYA4, EZHIP, F11, F2R, F2RL2, F2RL3, FAAP20, FADS2, FAM111A, FAM133A, FAM153A, FAM156B, FAM181B, FAM186B, FAM193B, FAM209A, FAM209B, FAM227A, FAM229A, FAM3C, FAM47E, FAM9C, FANCG, FARP1, FAS, FAT2, FBXL16, FBXO15, FBXO17, FBXO36, FBXO40, FBXO41, FBXO43, FBXW10B, FBXW7, FCGR1A, FCGR3A, FCGRT, FCHO1, FCHSD1, FCRL5, FCSK, FDXR, FERMT3, FES, FEZF1, FGD3, FGF10, FGF12, FGF14, FGF7, FGFR4, FHAD1, FHIP1A, FHOD1, FKBP10, FKBP9, FLRT1, FMNL1, FMOD, FNDC9, FOLR1, FOSL1, FOXG1, FOXH1, FOXRED1, FREM3, FRMD4B, FRMD5, FRMD7, FRZB, FSCN1, FSIP2, FST, FUBP1, FZD1, FZD8, GABBR1, GABRA2, GABRA4, GABRB1, GADL1, GAL3ST4, GALNT10, GALNT3, GALNT5, GALNT8, GAMT, GAPDH, GARIN4, GAS6, GBP4, GBP5, GCH1, GCKR, GCNA, GDF15, GDNF, GFI1, GGT1, GGT7, GHDC, GHRL, GIGYF1, GINS1, GJA3, GK5, GLB1L, GLDN, GLI4, GLIS3, GLRB, GLRX, GMIP, GNB3, GNLY, GNRH1, GOLGA6C, GOLGA7B, GOLGA8B, GOLGA8M, GOLGA8N, GOLGA8Q, GOLGA8R, GP1BA, GPC4, GPNMB, GPR132, GPR15, GPR173, GPR174, GPR61, GPR88, GPRASP1, GPRIN3, GRAP2, GREM1, GRIA1, GRIA2, GRID2, GRID2IP, GRIK2, GRIK3, GRIN3B, GRIP2, GRIPAP1, GRM2, GRM7, GRM8, GRP, GSAP, GSDMB, GSG1L, GSTCD, GSTK1, GSTM2, GSTO1, GUCA1B, GUSB, GVQW3, GXYLT2, GYPE, GZMA, GZMK, GZMM, H1-7, HAAO, HAGHL, HAMP, HAPLN4, HAS1, HAUS5, HAUS7, HBA1, HBA2, HBB, HBD, HBE1, HBG1, HBG2, HBM, HBQ1, HCK, HCLS1, HCN1, HCN2, HCN4, HCRTR1, HCST, HDAC6, HDAC9, HDC, HECW1, HELLS, HELZ2, HEMK1, HERC6, HEXA, HFE, HGF, HGFAC, HHIPL2, HIC1, HIF1A, HJV, HKDC1, HLA-C, HLA-DMA, HLA-DMB, HLA-DOA, HLA-DOB, HLA-DPA1, HLA-DPB1, HLA-DQA1, HLA-DQB1, HLA-DRA, HLA-DRB1, HMGA2, HMOX1, HMSD, HNF4G, HOXA3, HOXD4, HPRT1, HPS4, HRK, HSBP1L1, HSD17B3, HSD17B6, HSD17B7, HSF4, HSPA1B, HSPA2, HSPA6, HSPB2, HTRA1, HYDIN, HYKK, HYPK, ICA1L, IDUA, IER2, IER5, IFFO1, IFI27L2, IFI35, IFI44L, IFI6, IFIT2, IFIT3, IFITM10, IFNG, IFT140, IFT172, IFT27, IGFBP2, IGFL4, IGSF1, IGSF11, IGSF21, IKZF1, IKZF3, IL10, IL12RB1, IL12RB2, IL13, IL13RA1, IL15, IL1B, IL21R, IL27, IL2RG, IL33R, IL34, IL4I1, IL5RA, IL6, IL7, IL7R, INAFM1, INF2, ING5, INHA, INO80E, INPP5D, INPP5E, INPP5F, INSL5, INSYN2B, INTS11, IQCB1, IQCC, IQSEC1, IQSEC3, IRAG2, IRF3, IRF4, ISG15, ISL1, ISLR, ITFG2, ITGA11, ITGA2B, ITGAL, ITGAM, ITGAX, ITGB2, ITGB7, ITGB8, ITIH5, ITK, JAKMIP2, JAKMIP3, JCHAIN, JDP2, JMJD7, JSRP1, KANTR, KAT2A, KAZALD1, KCNA3, KCNH1, KCNH8, KCNJ15, KCNJ5, KCNK2, KCNK6, KCNMB2, KCNQ1, KCNQ3, KCNT2, KCTD13, KCTD16, KCTD4, KCTD8, KHDC1, KHDC1L, KHDC3L, KHDC4, KIAA0319L, KIF21B, KIF7, KIFC3, KLF5, KLHDC9, KLHL3, KLHL41, KLHL6, KLKB1, KLRB1, KRT18, KRT27, KRT7, KRT8, KRT81, KRT86, KRTAP5-10, KRTCAP3, L3HYPDH, L3MBTL1, L3MBTL4, LAG3, LAMA5, LAMB2, LASP1NB, LAT2, LCAT, LCK, LCN1, LDHD, LEMD2, LENG8, LEP, LGALS3, LGALS3BP, LGALS4, LHFPL1, LHX2, LHX4, LIF, LIG1, LILRA1, LILRB1, LILRB4, LIMK1, LLGL1, LMF2, LMO3, LMOD2, LOC122526780, LOXHD1, LPAR2, LPAR4, LPAR5, LPAR6, LPIN3, LPXN, LRP1, LRP11, LRP1B, LRP2BP, LRRC26, LRRC27, LRRC34, LRRC37A3, LRRC38, LRRC56, LRRC63, LRRC66, LRRN3, LSMEM2, LSP1, LST1, LTB, LTB4R, LTB4R2, LTBP2, LTK, LUC7L, LUC7L3, LY6E, LY6G5B, LY86, LY9, LYRM4, MACC1, MAEL, MAN1B1, MAN2C1, MAP4K1, MAPK8IP2, MAPK8IP3, MAPRE2, MAPRE3, MARCHF1, MARCHF4, MARCKS, MASP1, MASP2, MAST1, MAT1A, MATCAP1, MATK, MATN3, MAU2, MB, MBNL3, MBOAT1, MC1R, MCF2, MCOLN2, MDGA1, MDK, MDM2, ME3, MEF2B, MEGF10, MEGF6, MEI1, MEIS1, MEOX2, METTL17, METTL3, MFSD12, MGAM, MGAT4C, MGAT5B, MICALL2, MISP, MLIP, MLLT6, MMP11, MMP25, MMP7, MNDA, MNMIP1, MOBP, MOCOS, MOGS, MOK, MORN1, MOV10, MOXD1, MPIG6B, MRC2, MRNIP, MROH6, MROH7, MS4A1, MS4A2, MS4A4E, MSANTD1, MSH5, MSR1, MSS51, MSTN, MTMR7, MUC1, MUC20, MUC4, MVB12B, MX1, MX2, MXD3, MYADML2, MYB, MYBPC1, MYBPH, MYBPHL, MYCBPAP, MYEOV, MYH1, MYH15, MYH3, MYH7, MYH7B, MYL1, MYL2, MYL3, MYL7, MYLK4, MYO15B, MYO1A, MYO1D, MYO1F, MYOM2, MZB1, MZF1, NAGLU, NAPSA, NBPF6, NCF1, NCK2, NCKIPSD, NDOR1, NEB, NECAB2, NEFL, NEGR1, NEIL1, NEK11, NELL1, NELL2, NFASC, NFATC2, NFE2L3, NFKBID, NFKBIZ, NHERF4, NHLH2, NHS, NIBAN3, NICN1, NISCH, NKAIN2, NKG7, NKTR, NKX2-5, NLGN4Y, NLRC3, NLRC5, NLRP1, NLRP3, NME3, NME5, NME8, NME9, NMRK1, NMRK2, NOL4, NOS2, NOXA1, NPAS1, NPIPA1, NPIPA8, NPIPB4, NPM2, NPPB, NQO1, NR2F2, NRAP, NRCAM, NRG1, NRG2, NRG4, NRGN, NRN1L, NTN5, NTNG1, NUAK1, NUDT17, NUDT18, NUPR1, NXF3, NXNL2, NXPH4, OAS1, OBSCN, OBSL1, ODAD2, OGFOD2, OGT, OLFM3, OLFML1, OLFML2A, OLFML3, OLR1, OPALIN, OR52N4, ORAI2, OSBPL3, OSBPL7, OSM, OVCH1, OVCH2, OVGP1, OXER1, P2RX6, P2RX7, P2RY6, P2RY8, P3H3, P3H4, P4HTM, PABPC1L, PABPN1, PACSIN1, PAG1, PAGR1, PALD1, PALM3, PAN2, PAPLN, PAQR6, PARP10, PARP14, PARP15, PARP2, PARVG, PASK, PATL2, PAX6, PCBP4, PCDH10, PCDH11X, PCDH9, PCDHA10, PCDHA3, PCDHA5, PCDHA6, PCDHB16, PCDHB2, PCDHB8, PCDHGA2, PCDHGA3, PCED1A, PCF11, PCGF3, PCLO, PCNX2, PDCD1, PDE11A, PDE4B, PDE4C, PDE6C, PDE7A, PDGFC, PDLIM2, PDZD4, PDZD7, PENK, PF4, PFKFB4, PFKL, PGAP3, PGF, PGK1, PHF8, PHKA2, PHLDA3, PHTF2, PICK1, PIDD1, PIGL, PIGZ, PIK3R6, PITX2, PKD2L1, PKM, PLA2G4B, PLA2G6, PLA2R1, PLAAT4, PLAC9, PLCB2, PLCD4, PLCXD1, PLCXD3, PLD3, PLD4, PLEC, PLEK2, PLEKHA6, PLEKHG4B, PLEKHG6, PLEKHH2, PLEKHH3, PLEKHS1, PLIN1, PLK3, PLPP4, PLPPR3, PLSCR4, PLXNA3, PLXNB2, PLXNB3, PLXNC1, PMEL, PMFBP1, PML, PNISR, PNLDC1, PNMA3, PNN, PODNL1, POFUT2, POFUT4, POLN, POMT1, PON1, PON3, POPDC2, POU2AF1, POU2AF3, POU2F2, POU3F3, POU3F4, POU6F1, POU6F2, PPBP, PPEF2, PPFIA4, PPFIBP2, PPIE, PPIL2, PPIP5K1, PPM1M, PPP1R13L, PPP1R15A, PPP1R27, PPP1R3A, PPP1R3E, PPP1R3G, PRAM1, PRDM1, PRDM5, PRDM8, PRELID3A, PRELP, PREX2, PRF1, PRG2, PRKG2, PRKRIP1, PRKX, PRLR, PRMT7, PROS1, PRR33, PRR4, PRRT2, PRRX2, PRSS23, PRSS53, PSAP, PSAT1, PSCA, PSD, PSD2, PSD4, PSRC1, PSTPIP2, PTCD3, PTCH2, PTCHD4, PTGER4, PTGES, PTH1R, PTN, PTP4A3, PTPN22, PTPN6, PTPN7, PTPRC, PTPRN2, PTPRO, PWWP3A, PWWP3B, PYHIN1, PYROXD2, QPRT, QTRT1, RAB17, RAB24, RAB26, RAB37, RAB44, RABGGTA, RABL2A, RABL2B, RAC2, RADX, RALY, RAP1GAP, RAPGEF5, RASA4, RASA4B, RASAL3, RASGRP1, RASSF2, RASSF5, RAVER2, RBFOX3, RBM11, RBM20, RBM45, RBM5, RBM6, RCN3, REC8, RECQL4, RECQL5, REELD1, RELT, RERGL, RETREG1, RFLNA, RFTN1, RFTN2, RFX3, RFX8, RGL3, RGL4, RGS1, RGS13, RGS16, RGS4, RHBDF2, RHEX, RHOF, RHOH, RHOT2, RIPK4, RIPOR3, RNASE13, RNASET2, RND1, RNF133, RNF175, RNF183, RNF212, RNF215, RNF43, RNFT2, RNPC3, ROBO1, ROBO2, RPL3L, RPRML, RPS27L, RRM2B, RSAD2, RSKR, RSPH4A, RSPO4, RSRP1, RTKN2, RTN4R, RUBCNL, RUFY3, RUFY4, RUMY1, RUNX1, RUNX2, RUSF1, RXRB, RYR1, S100P, SALL4, SAMD11, SAMD3, SANBR, SAP25, SAPCD1, SARDH, SCAMP5, SCARA3, SCARF2, SCART1, SCG2, SCGB3A2, SCML4, SCN1A, SCN2A, SCN3A, SCNN1A, SCNN1D, SCT, SCUBE1, SCX, SDSL, SEC16B, SEC31B, SEC61A2, SEMA3E, SEMA4G, SEPTIN4, SERP2, SERPINE2, SERPINI1, SEZ6L2, SFI1, SFRP2, SGK2, SGPP2, SGSM3, SH2B1, SH2D1A, SH2D1B, SH2D3A, SH3BP1, SH3KBP1, SH3TC1, SHCBP1, SHTN1, SIAE, SIN3B, SIRT3, SIT1, SKIC2, SLA2, SLAMF6, SLAMF7, SLC10A4, SLC12A8, SLC13A3, SLC13A4, SLC14A1, SLC14A2, SLC15A2, SLC15A3, SLC16A3, SLC16A8, SLC18A2, SLC19A1, SLC1A3, SLC22A16, SLC22A17, SLC23A1, SLC23A2, SLC24A2, SLC25A34, SLC25A37, SLC25A45, SLC26A2, SLC26A4, SLC26A5, SLC27A1, SLC2A5, SLC33A2, SLC34A3, SLC35F1, SLC35F3, SLC35F5, SLC37A1, SLC38A11, SLC39A14, SLC39A8, SLC45A2, SLC48A1, SLC4A1, SLC4A3, SLC4A5, SLC4A8, SLC52A1, SLC5A12, SLC5A3, SLC5A5, SLC5A9, SLC60A1, SLC6A12, SLC6A13, SLC6A15, SLC7A11, SLC7A2, SLC9A3, SLC9A5, SLC9A8, SLCO1C1, SLITRK1, SLITRK3, SLITRK5, SMAD6, SMAD7, SMARCD3, SMCO3, SMIM10L2A, SMPD3, SNAI3, SNAPC4, SNCA, SNRNP70, SNX22, SOAT2, SOCS2, SOCS3, SOCS5, SORL1, SOST, SP140, SPACA9, SPAG1, SPAG6, SPAG8, SPATA18, SPATA20, SPATA46, SPEF2, SPG7, SPHKAP, SPIB, SPIN2A, SPINK1, SPINK2, SPMIP1, SPN, SPNS3, SPOCD1, SPOCK2, SPOCK3, SPON2, SPP1, SPPL2B, SPRY1, SPTA1, SPTBN5, SPTSSA, SRD5A1, SRD5A3, SRGAP3, SRSF5, SRY, SSPN, SSTR5, ST6GALNAC5, ST8SIA1, ST8SIA4, ST8SIA5, STAC, STAC3, STAMBPL1, STAP1, STAT2, STAT4, STEAP3, STK11IP, STKLD1, STMN2, STOML1, STRC, STX16, STXBP5L, SUGP2, SWSAP1, SYCP2, SYCP3, SYK, SYNDIG1L, SYNGR3, SYNPO2L, SYP, SYT12, SYT13, SYT17, SYTL1, SYTL5, SZT2, TAC3, TAC4, TAFA2, TAFAZZIN, TAGAP, TAPBP, TARBP1, TAS1R1, TAS1R3, TAS2R10, TAS2R13, TAS2R14, TAS2R20, TAT, TBC1D10C, TBC1D2, TBC1D32, TBX19, TBX21, TBX22, TBX5, TCEA3, TCEAL2, TCEAL6, TCIRG1, TCP10L, TCTN2, TDRD6, TECPR1, TEDC1, TEKT3, TEKT5, TEKTIP1, TELO2, TENM1, TENM4, TESPA1, TEX26, TEX52, TEX9, TFAP2E, THBS2, THBS3, THUMPD2, TICRR, TINAGL1, TKTL1, TLDC2, TLR2, TM6SF2, TMC4, TMC8, TMEFF2, TMEM116, TMEM120B, TMEM129, TMEM130, TMEM144, TMEM145, TMEM14A, TMEM156, TMEM163, TMEM175, TMEM191B, TMEM191C, TMEM196, TMEM200A, TMEM200B, TMEM204, TMEM219, TMEM239, TMEM255A, TMEM41B, TMEM44, TMEM50B, TMEM63A, TMEM67, TMEM71, TMEM8B, TMEM9, TMPRSS5, TMPRSS9, TNFAIP2, TNFRSF10B, TNFRSF10C, TNFRSF11B, TNFRSF13C, TNFRSF14, TNFSF13B, TNFSF4, TNK2, TNMD, TNN, TNNC1, TNNC2, TNNI2, TNNI3K, TNNT1, TNR, TNS3, TP53TG5, TPCN1, TPH1, TPSAB1, TPSB2, TPSG1, TRAF3IP3, TRAF5, TRANK1, TRAT1, TRDMT1, TRDN, TREM2, TREML1, TREX2, TRIM22, TRIM46, TRIM66, TRIM73, TRIM74, TRIM8, TRIP6, TRMT2A, TRMU, TRO, TRPA1, TRPC4, TRPC4AP, TRPM2, TRPV4, TSNAXIP1, TSPAN11, TSPAN32, TSPAN33, TSPAN6, TSPO2, TSPOAP1, TSSK3, TSTD1, TTC14, TTC16, TTC21A, TTC23L, TTC34, TTLL3, TTN, TTYH2, TUBGCP6, TVP23C, TXLNB, TYK2, TYMS, TYROBP, U2AF1, UACA, UBA7, UCN, UNC119, UNC13A, UNC13D, UNC5B, UNC5CL, UPK3B, UPP2, UQCC1, USF1, USF2, UVSSA, VAMP1, VARS2, VAV1, VCAM1, VCAN, VEGFA, VENTX, VIL1, VILL, VMAC, VMO1, VOPP1, VPS9D1, VSIG2, VSIG8, VSX2, VWA3A, VWCE, WBP1, WDR19, WDR27, WDR54, WDR90, WDR91, WDR97, WIF1, WSCD2, WTIP, XG, XIRP1, XIRP2, XNDC1N, XRCC3, YIF1B, YIPF2, YJEFN3, ZAP70, ZBP1, ZBTB25, ZBTB32, ZBTB37, ZBTB5, ZCCHC12, ZDHHC14, ZDHHC8, ZFHX4, ZFP36, ZFR2, ZGLP1, ZGRF1, ZIC1, ZMAT3, ZMAT4, ZMYND15, ZNF117, ZNF169, ZNF233, ZNF316, ZNF334, ZNF345, ZNF385B, ZNF446, ZNF460, ZNF483, ZNF493, ZNF497, ZNF512B, ZNF514, ZNF519, ZNF676, ZNF692, ZNF705A, ZNF789, ZNF83, ZRANB2, ZSWIM8, ZSWIM9
